Gene lists read by software from the paper's tables and supplementary files (Rummagene). Names were converted to human gene symbols, whatever the organism studied; row order is not kept.

Genes (25): UXS1 SGTA SP1 STAT3 NMI ASB1 BCAR3 NPAS2 ZNF136 RASA3 PLD1 BMP5 CNTN5 RDX MAP3K3 POU3F2 PEX2 AMELY NEMF DUS2 ADH1C SH3GL3 RUNX1 PTCHD4 MUC8
Column: 41419_2022_5385_MOESM7_ESM.xlsx-ATAC-seq_Target_gene_peak-RPKM-gene_symbol
Caption: assay for transposase-accessible chromatin sequencing (ATAC-seq) and RNA sequencing (RNA-seq) in dormant and reactivated A**5**  Supplementary Table 5

Paper: PMC9675789
